Gene lists read by software from the paper's tables and supplementary files (Rummagene). Names were converted to human gene symbols, whatever the organism studied; row order is not kept.

Genes (140): SUMO3 COL6A2 SOD1 ABCG1 SAMSN1 CLDN17 PAXBP1 CRYAA KRTAP13-1 CHODL CBR3 TMPRSS15 ITGB2 NRIP1 DONSON KCNE1 SIM2 EPCIP RIPK4 TIAM1 NCAM2 KRTAP19-3 RUNX1 UBASH3A TTC3 OLIG1 NDUFV3 SPATC1L CYYR1 KRTAP19-5 C2CD2 KCNJ6 S100B C21orf91 CLIC6 KRTAP13-4 KRTAP11-1 TMPRSS3 SYNJ1 LRRC3 B3GALT5 GABPA FTCD KRTAP23-1 DSCAM KRTAP22-1 HLCS FAM3B GRIK1 TFF2 DNAJC28 PFKL KRTAP21-2 KRTAP6-1 PIGP KRTAP19-6 GART HSF2BP CLDN14 MRPS6 IFNAR2 CHAF1B RSPH1 MRPL39 PTTG1IP KCNE2 IL10RB OLIG2 SON RCAN1 HSPA13 AIRE PCBP3 HEMK2 ATP5PO ATP5PF ADAMTS5 CBR1 SETD4 ETS2 CBS MRAP KRTAP19-2 RBM11 DNMT3L USP25 MCM3AP KRTAP15-1 JAM2 MX1 C21orf58 LIPI DOP1B PWP2 MX2 PSMG1 PCNT IFNGR2 KRTAP19-7 KRTAP19-1 KRTAP13-2 CFAP410 KRTAP20-1 BACH1 PRDM15 SH3BGR IGSF5 BTG3 RRP1 SLX9 GATD3 RRP1B LCA5L KRTAP6-2 TSPEAR TFF3 HMGN1 KRTAP8-1 CLDN8 PRMT2 PDXK KRTAP20-2 TRPM2 POFUT2 DIP2A ADAMTS1 RIPPLY3 CXADR MIS18A PCP4 KRTAP13-3 ERG RWDD2B TFF1 GET1 YBEY SLC19A1 H2BC12L CCT8 BACE2
Column: supp_gkq402_Suppl_Tables_S1_Warnatz.xls-1__Coordinates_Primers-HGNC_Symbol; supp_gkq402_Suppl_Tables_S1_Warnatz.xls-2__Promoter_Support-HGNC__Gene__Symbol; supp_gkq402_Suppl_Tables_S1_Warnatz.xls-5__HEK_Expression_Data-HGNC_Symbol; supp_gkq402_Suppl_Tables_S1_Warnatz.xls-7__Pol_IIA_Sequence_Features-HGNC_Symbol
Caption: Supplementary Data

Genes (131): SAMSN1 PFKL DONSON CLDN8 TSPEAR KCNE2 KRTAP13-2 KRTAP6-2 ERG KRTAP15-1 MX1 SH3BGR NRIP1 FAM3B SON NCAM2 CXADR TMPRSS15 RRP1B IGSF5 LIPI SLX9 TFF1 ITGB2 MCM3AP KRTAP13-4 BTG3 UBASH3A KCNJ6 SETD4 CBR1 DOP1B KRTAP19-6 SUMO3 CBS CBR3 S100B TIAM1 SPATC1L TFF3 RCAN1 OLIG1 ATP5PF BACH1 PCNT GRIK1 KRTAP19-5 MX2 LRRC3 ADAMTS5 LCA5L BACE2 PRMT2 RIPPLY3 RIPK4 POFUT2 CYYR1 TTC3 NDUFV3 KRTAP20-2 AIRE KRTAP21-2 ADAMTS1 DNAJC28 GART KRTAP8-1 C21orf58 RRP1 PIGP DNMT3L USP25 SLC19A1 HSF2BP ETS2 KRTAP11-1 CLDN17 KRTAP22-1 B3GALT5 SIM2 IFNGR2 PDXK TMPRSS3 CLIC6 CHODL PCP4 LOC124900467 IFNAR2 JAM2 C2CD2 PAXBP1 SLC5A3 GABPA KRTAP23-1 HLCS KRTAP19-1 FTCD CFAP410 PSMG1 RWDD2B COL6A2 ABCG1 PRDM15 DSCAM HSPA13 SOD1 GET1 YBEY KRTAP19-4 C21orf91 KRTAP19-2 PCBP3 KCNE1 RSPH1 KRTAP6-1 CRYAA KRTAP13-1 GATD3 MRPL39 TFF2 DIP2A RBM11 HEMK2 CHAF1B MRAP RUNX1 CCT8 TRPM2 CLDN14 SYNJ1 MIS18A PTTG1IP
Column: supp_gkq402_Suppl_Tables_S1_Warnatz.xls-1__Coordinates_Primers-Ensembl_GeneID; supp_gkq402_Suppl_Tables_S1_Warnatz.xls-5__HEK_Expression_Data-Ensembl_GeneID; supp_gkq402_Suppl_Tables_S1_Warnatz.xls-7__Pol_IIA_Sequence_Features-Ensembl_GeneID
Caption: Supplementary Data

Genes (139): KCNJ6 LCA5L USP25 PWP2 MRPS6 CBR3 BACE2 SLC19A1 KRTAP19-2 OLIG2 SPATC1L DNAJC28 PIGP CYYR1 RRP1 RUNX1 HSPA13 PFKL TSPEAR KRTAP22-1 GART CBS IL10RB IFNAR2 KRTAP6-1 ETS2 SLX9 KCNE2 KCNE1 CXADR DNMT3L TFF2 KRTAP21-2 PCBP3 RBM11 ADAMTS5 PDXK KRTAP13-4 PSMG1 CRYAA MCM3AP S100B ERG TMPRSS3 KRTAP15-1 HSF2BP SON HEMK2 LRRC3 FTCD C2CD2 KRTAP19-6 TRPM2 TFF3 ATP5PF SETD4 RSPH1 CHODL MRAP RIPK4 HMGN1 NDUFV3 MX1 SH3BGR DSCAM POFUT2 RRP1B PRMT2 EPCIP ITGB2 DONSON NCAM2 PTTG1IP CLIC6 MIS18A LIPI MX2 KRTAP8-1 ABCG1 BTG3 MRPL39 TMPRSS15 FAM3B C21orf91 CBR1 KRTAP19-1 CFAP410 PRDM15 TTC3 AIRE GET1 KRTAP13-2 CLDN8 IFNGR2 CLDN17 KRTAP13-3 PAXBP1 HLCS PCNT KRTAP13-1 KRTAP20-1 KRTAP6-2 H2BC12L TFF1 TIAM1 SOD1 DIP2A IGSF5 GABPA UBASH3A KRTAP11-1 JAM2 PCP4 KRTAP19-7 SYNJ1 ADAMTS1 C21orf58 NRIP1 YBEY KRTAP20-2 RWDD2B SIM2 CHAF1B CCT8 KRTAP23-1 SAMSN1 COL6A2 CLDN14 OLIG1 DOP1B B3GALT5 KRTAP19-3 KRTAP19-5 RCAN1 ATP5PO RIPPLY3 GRIK1 BACH1 SUMO3
Column: supp_gkq402_Suppl_Tables_S1_Warnatz.xls-3__2_5kb_Reporter_Activity-HEK293
Caption: Supplementary Data

Genes (53): CBR1 CXADR RWDD2B OLIG1 MX2 HEMK2 PCP4 C21orf91 USP25 SOD1 CLDN8 SETD4 ATP5PF PSMG1 JAM2 CCT8 LIPI ADAMTS5 SIM2 OLIG2 MRPL39 CHODL RCAN1 CBR3 COL6A2 KCNJ6 PWP2 PTTG1IP EPCIP FAM3B GET1 LRRC3 MIS18A SH3BGR TTC3 PAXBP1 CLIC6 GART CLDN17 HLCS ABCG1 TMPRSS15 SYNJ1 CYYR1 BACE2 ADAMTS1 RBM11 LCA5L SON SLC19A1 HSPA13 DNAJC28 CHAF1B
Column: supp_gkq402_Suppl_Tables_S1_Warnatz.xls-4__0_5kb_Reporter_Activity-HEK293
Caption: Supplementary Data

Genes (123): FTCD TFF2 RWDD2B RRP1 IFNAR2 TFF3 BACE2 UBASH3A BACH1 POFUT2 RUNX1 PFKL RSPH1 TMPRSS15 C21orf58 HEMK2 CLDN8 IGSF5 PCNT GATD3 SAMSN1 KRTAP8-1 TRPM2 PCP4 SH3BGR CHAF1B PIGP PSMG1 DNAJC28 CCT8 MX2 SOD1 RIPK4 PDXK ETS2 KRTAP19-1 BTG3 CRYAA TSPEAR B3GALT5 IL10RB TTC3 SYNJ1 RCAN1 CBR3 GET1 TIAM1 CBS CXADR CLIC6 EPCIP HSPA13 CBR1 JAM2 SON KRTAP19-3 TMPRSS3 RRP1B DNMT3L SLC19A1 NDUFV3 HSF2BP C21orf91 DONSON AIRE CLDN14 SUMO3 YBEY PTTG1IP KCNJ6 CFAP410 MCM3AP LCA5L HMGN1 SIM2 ADAMTS5 ABCG1 RIPPLY3 ERG PWP2 ITGB2 DOP1B KCNE1 ATP5PO PCBP3 H2BC12L C2CD2 ADAMTS1 SPATC1L SETD4 RBM11 SLX9 PRDM15 MRAP MIS18A KRTAP13-2 DSCAM HLCS FAM3B GRIK1 GABPA IFNGR2 USP25 LRRC3 DIP2A COL6A2 NCAM2 MRPS6 OLIG2 PRMT2 CHODL OLIG1 CYYR1 GART MRPL39 S100B LIPI KCNE2 TFF1 NRIP1 MX1 ATP5PF PAXBP1
Column: supp_gkq402_Suppl_Tables_S1_Warnatz.xls-6__EST_Expression_Data-Unnamed_0
Caption: Supplementary Data

Genes (8): RUNX1 IFNGR2 MX2 H2BC12L TFF1 MX1 AIRE UBASH3A
Column: supp_gkq402_Suppl_Tables_S1_Warnatz.xls-8__GO_Response_to_Stimulus-HGNC_Symbol
Caption: Supplementary Data

Genes (42): ADAMTS5 SUMO3 IFNGR2 GABPA ETS2 TSPEAR RWDD2B CBR3 KRTAP11-1 MIS18A MX2 AIRE USP25 KCNE1 RRP1B MRAP CLDN14 MRPL39 HSF2BP GRIK1 KCNJ6 B3GALT5 RUNX1 KRTAP13-4 H2BC12L RBM11 TFF1 EPCIP HLCS SLC19A1 MX1 KRTAP13-2 CHAF1B FTCD KRTAP19-5 PCP4 LRRC3 CFAP410 UBASH3A C2CD2 PRMT2 BACE2
Column: supp_gkq402_Suppl_Tables_S1_Warnatz.xls-9__TFBS_Coordinates-Unnamed_2
Caption: Supplementary Data

Genes (11): POU3F2 MYEF2 ELF2 RUNX2 MAFG MYC MAF TEAD1 USF1 ETS1 JUN
Column: gkq402.nxml--Transcription_factor
Caption: the highest ranked factors tend to be related to serum responses or TSA treatment (**Table 1**)  Top-enriched transcription factor binding matrices among promoters responding to external stimuliUSF1RUNX2NFκBMYCELF2ETS1MAFOCT7MAFGAP1MYEF2p53OCT1TEAD1

Paper: PMC2952857
